Source: Rummagene, which extracts columns of genes from supplementary tables. Genes are given as human symbols even where the study used another organism, and not in the table's order.

Genes (12): ATM, COL4A3, COQ8A, CTNS, EARS2, HNF1B, LYRM4, PHEX, PKHD1, POLG, TCTN2, TMEM70
Column: 11306_2025_2363_MOESM1_ESM.docx-1-Genetic_basis

Paper: PMC12812765
